Paper: PMC3877122
Gene lists read by software from the paper's tables and supplementary files (Rummagene). Names were converted to human gene symbols, whatever the organism studied; row order is not kept.

Column: pone.0083980.s007.xlsx-Fold_change_1_2_FDR60-Unnamed_2
Caption: in duplication. A number of genes showed significant differential expression between the two groups (**Table S2**)  Dysregulated genes list after miR-199a-5p over-expression in NT2 cells. (XLSX)  Click here for additional data file
Genes (266): ABCG2 ABHD5 ACSL4 ADAMTSL2 AGA AIF1 AKAP7 ANAPC13 APOE APOM APRT ARF5 ARG2 ARHGAP12 ARHGAP31 ARHGAP42 ARHGEF5 ARHGEF6 ASB4 ATG4D ATL3 B3GALT2 BMPR1B BRMS1 C19orf73 C1orf94 C3orf62 CACNG4 CAPN1 CARNMT1 CASP9 CCDC141 CCDC169 CD200 CD40LG CD52 CD93 CDC26 CEP19 CFAP36 CHCHD10 CITED2 CLCN3 CLEC6A CLIC1 CORO2A CPT1A CRIP3 CRLF1 CROT CST1 CTH CXCL14 CYFIP2 CYP4X1 DCAF12 DRAXIN DTWD2 DUSP10 DUSP6 DYNAP ECE1 EDA2R EFEMP1 EID3 ELAVL3 EML1 EMP1 EPAS1 ERVW-1 ETS1 EXPH5 F2RL1 FAM149B1 FEZ1 FGF4 FLI1 FLRT3 FMO5 FZD7 G0S2 GAL GAL3ST4 GAS2L3 GATA3 GATM GCNT2 GLIPR1 GPM6B GPR108 GPR32 GRHL3 GRM8 GSTM3 GXYLT2 GYPB GYPE H2BC12 HAS2 HERC5 HERC6 HINT2 HLA-DPA1 HSD17B14 IGFBP3 INSL4 ITGA3 KARS1 KCND2 KCNJ2 KDR KIAA0319L KIF18B KIFAP3 KPNA6 KRT6B LDHAL6B LMO3 LPAR4 LPCAT4 LRP2 LRRC2 LRRC37A2 LRRC3B LSP1 LURAP1L MAFB MAP2 MAP3K11 MAS1L MB21D2 MCOLN3 MDM2 MEIG1 MFAP4 MGAT4B MIPOL1 MMS22L MRPS28 MTX2 MYC MYL9 N4BP2 NAGK NBPF15 NCEH1 NEIL1 NETO2 NLK NLRP4 NMU NR5A2 NRN1L NSG1 OR13A1 OR4C46 OR52A1 OR52I1 OR5B2 OR5D16 OR5M10 OR9H1 ORAI3 OSTF1 OTUD3 PALS1 PARD6G PCDH18 PCDHB15 PCDHB3 PDE5A PDGFD PDK1 PEX3 PIGS PIM2 PNMA2 PNPLA4 PODXL POLD4 POLH PPP1R2 PPP1R3B PTPRB RAB11FIP1 RAB21 RAB25 RAB8B RAMP2 RARB RASSF3 RBM47 RFFL RFTN2 RGL1 RGS5 RLN2 RNF11 RNF114 RPP40 RPTN RTL9 RUSF1 S100A16 S100A3 S1PR3 SATB2 SCCPDH SERPINB9 SFRP4 SFT2D2 SH3BP4 SHISA3 SHOC2 SKP1 SLC10A2 SLC27A2 SLC35A2 SLC35D2 SLC37A1 SLC38A6 SLC50A1 SMOC2 SMTN SOX21 SP110 SPATA31A7 STAT4 STOM TACR1 TAGLN TDRKH TES TFAP2A TFEC THY1 TIMP4 TLL2 TMBIM4 TMEM150A TMEM59L TMEM63B TMEM71 TMTC4 TRAPPC4 TRIM22 TSACC TSPAN11 TSPAN16 TSPAN6 TUBB2B UNG URM1 VPREB3 VPS25 VPS26A VPS37A WFDC2 ZBTB3 ZNF17 ZNF418 ZNF443 ZNF552 ZNF578 ZNF776 ZSCAN10
